Source: Rummagene, which extracts columns of genes from supplementary tables. Genes are given as human symbols even where the study used another organism, and not in the table's order.

Genes (102): NFU1, P4HA2, FNDC1, HTR2A, CDCA8, LOXL1, PARM1, CTSL, STAR, SLC41A2, RAB27B, PCLAF, CCNB1, RRM2, SLC25A15, NUSAP1, CXCL13, NPL, SERPINB4, PON3, GATAD1, SHISA2, UHRF1, MRPL17, SYT4, TMEM220, SPAG5, COL1A1, KIT, LRATD1, CERS4, SPARC, BEX5, PECR, PTRHD1, PSMC1, COL1A2, A2M, HYLS1, GJB6, GUCA1A, IGSF5, AKR1C3, TNNC1, GPX7, FABP4, MLLT11, GOLGA4, FKBP7, NCEH1, TTC36, FXYD1, SKA1, ECRG4, AMDHD1, HSPB6, PTTG1, GUCY2C, S100A9, CCNB2, CD36, CALML4, TDO2, TMC6, SPON1, TNC, PHF3, GNLY, PLA2G12A, KERA, CES1, IRAK1, ANKFY1, SYPL1, AURKB, PLXNB2, GABARAPL1, MXI1, SRPX, TPR, NMB, DGKI, HSPB3, ENPP3, CCDC80, APOD, LTF, TYMS, STEAP2, PF4, NKIRAS1, S100A8, ECT2L, GPX3, DECR1, SHCBP1, UBE2C, FABP7, PGLYRP1, CYP4F2, COL11A1, IL17RB
Column: 13071_2016_1945_MOESM7_ESM.xlsx-RBsl-Associated_Gene_Name

Genes (123): SERPINB3, TTC36, SYT4, NCEH1, PTTG1, CERS4, UBE2C, NPL, PHF3, PECR, GOLGA4, CYP2B6, GPX7, NKIRAS1, PYGM, STAR, PON3, C12orf75, TYMS, TNNC1, MEST, MLLT11, STEAP2, MDK, FABP4, CCNB1, CD36, KERA, GUCY2C, HSPB6, COL1A2, P4HA2, COL1A1, LRATD1, AMDHD1, AKR1C4, GPX3, PGLYRP1, FKBP7, DGKI, A2M, GATAD1, TPR, CCDC80, PLA2G12A, HYLS1, GNLY, CYP4A11, PF4, RRM2, KIF3A, SHISA2, CALML4, CCNB2, TDO2, CES1, PCLAF, IGSF5, FNDC1, NMB, AURKB, RAB27B, GUCA1A, AKR1C3, MRPL17, INSR, S100A8, BST2, PARM1, SPARC, HLA-A, C1QTNF6, GPNMB, SLC41A2, CDCA8, SERPINB4, S100A9, CBLIF, FABP7, IL17RB, APOD, MXI1, IRAK1, CXCL13, NUSAP1, PTRHD1, TMC6, SYPL1, COL11A1, GJB6, C4B, PLXNB2, HSPB3, SKA1, PIK3C3, LTF, FXYD1, SLC25A15, NFU1, HSD11B2, CTSL, SRPX, SPAG5, ILF2, ECT2L, LOXL1, ENPP3, SHCBP1, ECRG4, DECR1, KIT, TNC, ANKFY1, GABARAPL1, GP2, PSMC1, ARG2, BEX5, AOX1, STEAP1, HTR2A, BUB1B, TMEM220
Column: 13071_2016_1945_MOESM7_ESM.xlsx-RBsl-Human_Ensembl_Gene_ID

Genes (211): HMGCR, NFU1, MRPL17, HPN, PECR, TEX12, GSTM1, SST, MCCC1, PKIA, GUCY2C, C5AR2, SIL1, TAGLN2, MXI1, MARCO, YTHDC2, LY6D, TNC, SIRPA, GTPBP10, MOCS1, ARSB, HBB, STARD10, EIF4EBP1, PXMP4, GCLC, IGFLR1, ANKFY1, MUC15, GABRA1, TMT1A, RAB27B, STEAP2, HNMT, CYB5A, SLC6A1, SELE, TNXB, PARM1, SHISA2, JUN, SELENBP1, GSTA1, COL27A1, HSPA14, SHKBP1, HP, ALDH1A1, GJB2, MTARC2, TMEM144, PRSS23, WDFY4, C4BPA, ULK2, JPH1, SMU1, BAG2, TF, PI4KA, GUCY1A1, DPP4, ZNF205, DHRS7, ATF3, SRM, SYPL1, ERGIC2, DIRAS3, CYP1A1, LY9, PTRHD1, BLVRA, GSTM3, ABTB1, TTC22, ECM1, UGT1A1, WDR17, STRA6, GLYCTK, TIGD2, CBR1, KLF6, GSE1, TDO2, FAM151B, SLC16A11, POU2AF1, CXCL2, IL1A, ERI1, LSM5, CSKMT, TTC36, MRPL19, ADNP2, FXYD1, CIDEA, SULT1E1, GNLY, RNF34, H2BC21, RIDA, POLR1F, SLC37A2, STX19, SNRPB2, EGR1, SYCP3, PTGDS, TNNC1, CES1, FADS3, AMDHD1, MBOAT1, DNAJC24, HSPB3, PLAC8, ECT2L, TSPAN6, SVOPL, PSMC1, SCG5, NME2, EPHX3, PKIB, GUCA1A, CCL20, GJB6, METTL21A, LRATD1, FGL1, XTBD1, SLC25A15, TMPRSS2, NCEH1, ENPP3, DECR1, SULT1A1, LPL, CYP4F2, CIDEC, DHRS4, PLA2G12A, COL15A1, NRBP2, CXCL6, ASS1, WDFY3, GNA14, ZMYND12, SLC4A1, GATAD1, DNAJC12, AKR1C3, DPH3, MAPK6, PLBD1, HAL, WEE1, ELAPOR1, PON3, SF3B6, CHAC1, PGLYRP1, DEXI, CALML4, MMP19, RHBDL2, PCNP, NMB, SLC25A16, AGMO, RNASE1, PCLAF, IGFBP2, CCND1, ENPP5, BBS5, ARSK, RSRC1, MLLT11, SMPDL3B, BBOX1, AQP3, ARSL, MAP2, EIF2B5, CRYM, FRG1, UCHL1, IL1RN, CYP4A22, SYT4, MACROD1, IGSF5, RPA3, TMEM220, TCF7L2, SPCS3, KIAA0408, EMC2, CERS4, BEX5, TMC6, SLC41A2, DAPL1, FABP7
Column: 13071_2016_1945_MOESM7_ESM.xlsx-RStr-Associated_Gene_Name

Genes (260): ECM1, TMEM144, DPH3, PCNP, BAG2, YTHDC2, KIAA0408, DPP4, DHRS4, SLC41A2, SYPL1, CROT, TAGLN2, PARM1, LY6D, KLF6, PECR, STX19, ATF3, ECT2L, HPN, IGFLR1, PON3, STEAP1, MACROD1, BLVRA, GABRA1, ABTB1, AKR1C1, NRBP2, COL15A1, NCEH1, CYP11A1, GUCA1A, TNC, ACY1, TNFRSF25, C4BPA, YTHDC1, STEAP2, IGSF5, PTGDS, NFU1, SHKBP1, PTRHD1, TMPRSS2, RAB27B, PSMC1, CHAC1, WEE1, CES1, MBOAT1, EGR1, ILF2, PKIB, PLA2G12A, CYB5A, DERL3, SELE, ASS1, SLC18B1, NCAPG, GP2, DNAJC12, SHISA2, MXI1, DHRS7, ENPP3, TMEM220, SMU1, LRATD1, HAL, JUN, ELAPOR1, LY75-CD302, STRA6, CD1B, MYB, RNF34, RPA3, GNA14, ARG2, TDO2, AKR1C4, ARSL, SLC6A1, HNMT, XTBD1, ZNF559-ZNF177, ERI1, SMPDL3B, UGT1A1, PDK4, GPX2, ARSB, IFT22, ALDH1A1, SPCS3, POLR1F, EIF2B5, FRG1, MAPK6, GATAD1, IGFBP2, IFTAP, HBB, TEX12, DECR1, PILRA, FGL1, IL22RA1, JPH1, RHBDL2, PKIA, SLC2A5, AOC3, CSKMT, SLC25A16, ALOX12B, DAPL1, GSTM3, EXOC7, WDR17, SLC16A11, GUCY2C, MUC15, CALU, LY9, SYT4, LSM5, IL1A, NMB, RPL22L1, TIGD2, MAP2, AGMO, GSTM4, RIDA, MRPL19, PLBD1, PIK3C3, SLC25A15, HSPA14, SERPINI1, GMPPB, C5AR2, TSPAN6, C12orf57, EMC2, GNLY, BORCS7, SST, PNMA2, H2BC4, CYP1A1, ERGIC2, CXCL5, FABP7, DNAJC24, POU2AF1, MCCC1, ARSK, GTPBP10, QPRT, CXCL2, TCAIM, ZNF205, MTARC2, C4B, POLE2, CALML4, METAP2, EPHX3, HLA-A, ZMYND12, FZD3, CHP2, CCND1, TCF4, TTC36, TMC6, HSPB3, SULT1E1, TNXB, GJB6, KIF3A, CIDEC, ENPP5, ACOT8, MARCO, CYP2B6, AQP3, WDFY4, MRPL17, BEX5, CYP4A11, PRSS23, ULK2, IL1RN, LPL, MOCS1, EIF4EBP1, ITGA3, RNASE1, ACSM1, PGLYRP1, SRM, S100A1, SYCP3, GJB2, FADS3, UCHL1, SCG5, CCL20, AMDHD1, GLYCTK, GCLC, METTL21A, SNRPB2, SIL1, DIRAS3, SULT1A1, TTC22, FAM151B, STARD10, EPHX2, ECI2, SIRPA, CIDEA, HMGCR, FXYD1, ANKFY1, SVOPL, WDFY3, PCLAF, SF3B6, BBOX1, LRRC71, ADNP2, MTMR11, BBS5, TF, COL27A1, H4C3, SELENBP1, DEXI, HPR, RSRC1, AKR1C3, PXMP4, GSE1, TNNC1, SLC37A2, PI4KA, CERS4, CRYM, MMP19, MLLT11, GUCY1A1, GGT1
Column: 13071_2016_1945_MOESM7_ESM.xlsx-RStr-Human_Ensembl_Gene_ID

Genes (104): KDELR3, CCR5, NFAT5, PRELP, ZAP70, PMEL, SRRM2, HNRNPK, TNC, FXYD1, CD3D, SYT4, PTGDS, DNAJB1, ANKFY1, S100G, CALML4, ARPC3, SGK1, CD3E, HOXA5, CGREF1, CFD, ICAM3, PLA2G12A, DSG1, CALR, MAN1C1, CXCL6, TRD, PECR, FCER1A, MAPK1, CHD4, JUN, EGFR, FOSB, HMGB1, DNAJC12, EIF2AK2, IDH1, PDPK1, PNRC2, TMC6, GRP, SLC25A6, ALDH1A1, SULT1A1, PPP1R1B, DPT, TRMU, TDO2, TNXB, GIMAP7, CD209, LYVE1, FOLR2, PCBD1, ISG15, FABP4, COL1A1, FGL2, NFU1, MAB21L1, COL6A3, IL3, TYRP1, KERA, RARRES1, FZD10, FLNA, BLK, HOXA9, ECRG4, CXCR6, CD247, SCG2, GNLY, CTSW, PCOLCE, PRMT1, PGLYRP1, SPP2, MX2, PON3, GLIPR2, KRT78, AEBP2, IFI6, IGSF5, NR4A2, SCARA5, FOS, ATF3, TNFAIP6, KLF6, CERS4, GPX7, OGN, CCR4, ITGBL1, NR4A1, TET3, TOB1
Column: 13071_2016_1945_MOESM7_ESM.xlsx-RLar-Associated_Gene_Name

Genes (125): LYVE1, PNRC2, CTSD, SGK1, DNAJB1, PLLP, CERS4, GLIPR2, GPR34, EIF2AK2, HNRNPA0, KRT78, FABP4, GNLY, IFI6, SULT1A1, NR4A1, ICAM3, FBLN1, ATF3, ZBTB33, CTSW, GRP, FGL2, FCER1A, ANKFY1, EGFR, FLNA, TNC, CHD4, CXCL5, ZAP70, PPP1R1B, TMC6, PRMT1, GIMAP7, NFU1, SCARA5, MAPK1, FOLR2, DPT, S100G, HNRNPK, CCR4, ALDH1A1, HMGB1, SLC25A6, CFD, TNFAIP6, COL1A1, NFAT5, HOXA10, IGSF5, MAN1C1, CCR5, PDPK1, SRRM2, KDELR3, ISG15, IFI27, CD247, AEBP2, FOS, CXCR6, MAB21L1, FCGR2B, ECRG4, ARPC3, OGN, C12orf75, TDO2, FZD10, IL3, BLK, RNASE1, DERL3, ITGBL1, NR4A2, IPMK, CALML4, TET3, SCG2, DSG1, PARP14, GPX7, CD1B, LYZ, CALR, JUN, PCBD1, F13A1, CGREF1, TOB1, PMEL, SPP2, CD3D, HOXA9, PCOLCE, NAAA, PTGDS, FOSB, KIF3A, AKR1C1, PDGFRL, CCR3, PRELP, PLA2G12A, MX2, KERA, IDH1, PGLYRP1, FXYD1, DNAJC12, PON3, KLF6, COL6A3, RARRES1, SYT4, TRMU, TNXB, HOXA5, TYRP1, C1QTNF7, CD3E, PECR
Column: 13071_2016_1945_MOESM7_ESM.xlsx-RLar-Human_Ensembl_Gene_ID

Genes (199): TOB1, CAMK1D, SRRM1, EIF2AK2, ISG15, PNRC2, TNNC1, ANKFY1, DEFB4A, ALDH1A1, TNC, STX19, PTGDS, NR4A2, SEH1L, SULF2, HTRA4, PDIA3, FAM111B, MX1, DDI2, DDB1, LRATD1, ZFP91, ETS1, DEXI, CERS4, DHRS4, GLYR1, GNAS, MUC15, XTBD1, CRYM, STK4, CAPZB, SPARCL1, ARHGAP29, LBH, CPS1, SYPL1, SULT1A1, IFI6, MCM2, CRABP1, VCAN, SRRM2, S100A13, VNN1, TPR, GATAD1, DIRAS3, GSTM3, EGFR, SPR, CCL19, PDZK1, ZNF205, FUS, RHBDL2, MAP2, RAMP3, IRAK1, BCHE, DECR1, VAT1, ELOF1, JPH1, SERPINH1, MCCC1, CRIM1, ARPC3, ENPP1, BMP2K, ABHD17B, APLP2, UBE3C, TRIM25, ARSB, MME, CILP, SELE, UCHL1, TCF20, COL17A1, CXCL13, GPX3, SVBP, PFDN6, JUN, SCARA5, DPH3, IGSF5, ENPEP, NDRG2, ERI1, RBFOX2, HNRNPL, APP, ITGA8, RALY, SYT4, SLC41A2, USP7, B4GALT1, TSPAN6, PKP1, ITGA2, NR2F2, DPP4, DNAJC24, UHRF1, LAMA2, PXMP4, ENPP3, BEX5, TAGLN2, CHD4, CH25H, FZD10, KDR, PKP3, SCG2, SLC6A1, EFHC1, CDKN1C, ADNP2, TNFRSF21, CYP4F2, PON3, IDH1, GPD2, CCAR2, HAUS8, HSPB6, DNAJC12, SNCA, ASPN, FAP, HSD17B2, UBA7, STRAP, GOT2, IL3, KRT23, CCNT1, GSTA1, IGFBP5, DPYSL2, ZBTB16, TFPI2, WWC1, ARHGAP10, HMGB1, ACTN1, DNAJC7, CAVIN2, EPAS1, SPSB4, NFAT5, HNRNPK, LATS1, PARM1, SHISA2, PECR, ZNF462, C4BPA, TMT1A, NMB, NFU1, GOLGA4, AMIGO2, GSE1, FXYD1, GSTM1, EIF4G1, C5AR2, THRSP, LTF, GTPBP10, AEBP2, MXRA8, PSMD3, IQGAP1, GLG1, H2BC21, TMC6, PFKP, RNASE1, ECT2L, NUCKS1, CCL11, ATP6V0D2, MTSS1, ZDHHC3, PDPK1, CUX1, GNLY, TMEM181, CYP1A1
Column: 13071_2016_1945_MOESM7_ESM.xlsx-RNym-Associated_Gene_Name

Genes (230): AKR1C1, TMC6, C3, JUN, AEBP2, CYP2B6, SNCA, CAPZB, IGFBP5, HSD17B2, TOB1, PON3, CYP1A1, LAMA2, MCM2, SEH1L, CILP, PTGDS, SLC6A1, TNNC1, CHD4, H2BC4, TNFRSF21, PDK4, STX19, CAMK1D, TPR, EPAS1, AOC1, SULT1A1, ALDH1A1, CPS1, CUX1, GLYR1, GSTM4, RNASE1, SZRD1, STRAP, PNRC2, HNRNPL, GPX3, RPL22L1, HAUS8, CYP4A11, CAVIN2, ARPC3, LRATD1, SPSB4, EGFR, SHISA2, PECR, JPH1, SULF2, ATP6V0D2, NR2F2, GANAB, SLC2A5, SRRM2, ZBTB33, LBH, ISG15, ABHD17B, DECR1, LATS1, NDRG2, ECT2L, IFTAP, PFDN6, PDLIM5, DDB1, ENPP1, BEX5, CDKN1C, GNLY, XTBD1, RALY, ITGA2, B4GALT1, DDI2, ARHGAP29, ASPN, TSPAN6, TNC, GATAD1, VAT1, DPP4, PDZK1, OAS1, SPARCL1, UPP1, CUL5, IFI6, APLP2, SYPL1, TOP1, UBA7, CYP11A1, HTRA4, WWC1, GPX2, NMB, GPD2, PKP1, SRRM1, UCHL1, USP7, RAMP3, HMGB1, KDR, DERL3, SELE, OAZ2, NUCKS1, EPHX2, CCL19, DNAJC7, EIF4G1, TAGLN2, MX1, SYT4, EIF2AK2, UBE3C, IFI27, ENPEP, DNAJC12, DPYSL2, FUS, ITGA8, GOT2, CTSD, SVBP, HSPB6, FAM78A, PIK3C3, IGSF5, ETS1, PFKP, RBFOX2, PARM1, SLC41A2, EFHC1, NFAT5, VCAN, CH25H, TCF20, CRYM, DHRS4, CRABP1, FAM111B, S100A13, CERS4, GLG1, TFPI2, ACSM1, CRIM1, FAP, SERPINH1, IQGAP1, ACTN1, KRT23, SDF4, ZNF205, IPMK, MME, PLA2G2D, FZD10, NR4A2, CCL11, IRAK1, COL17A1, TRIM25, GSE1, DPH3, MAP2, ZDHHC3, MTSS1, PDIA3, C1QTNF7, ADNP2, AGR2, CXCL13, KIF3A, CHP2, C4BPA, VNN1, CCAR2, MUC15, ARHGAP10, ZBTB16, THRSP, GOLGA4, DIRAS3, RHBDL2, C5AR2, ENPP3, FXYD1, DEXI, PXMP4, ELOF1, MXRA8, GTPBP10, APP, PKP3, ERI1, BMP2K, HNRNPK, LTF, ARSB, DNAJC24, BCHE, NFU1, AMIGO2, IDH1, HLA-A, CCNT1, GSTM3, IL3, ZNF462, ZNF559-ZNF177, SPR, STK4, TMEM181, SCARA5, MCCC1, PSMD3, RTP4, ANKFY1, ASPA, SCG2, PDPK1
Column: 13071_2016_1945_MOESM7_ESM.xlsx-RNym-Human_Ensembl_Gene_ID

Genes (11): SYT4, PON3, ANKFY1, CERS4, IGSF5, PECR, NFU1, TMC6, TNC, FXYD1, GNLY
Column: 13071_2016_Article_1945.nxml--Gene_symbol
Caption: 7: Table S5. The distribution of DEG in Venn diagrams (Fig. 4a) showed that 5**3**  Differentially expressed genes found in common across comparisons of between skins without tick bites (baseline or stressed) from resistant and susceptible hosts. Negative and positive values indicate downregulated and upregulated gene expression in skin from tick-resistant hosts as reference groups (Additional file 8: Table S5)R-Bsl (ref.) X S-BslaALOX12ESYT4IGSF5TDHCERS4FXYD1TMC6Bt.70921 KIF3APON3ANKFY1TNCNFU1Bt.28518PECRGNLY

Genes (141): RNASE1, RBM3, DKK1, DGAT2, INSIG1, SLAMF1, CD3D, SELENBP1, IL2RG, IL2RA, C6, RFX2, CCL2, SERPINF1, FCER1G, CD244, STMN2, SEMA6D, CXCL6, GET3, KRT78, MARCKSL1, TNFRSF21, TAP1, CGREF1, FZD10, CUX1, ELF5, IL6, CD300LG, SELE, S100A9, CRABP1, VEGFC, TGM2, VPS26A, LYVE1, SLC38A3, SCG2, GSDMC, MS4A7, GSR, NLRC5, CIDEC, TM4SF1, C4BPA, RARRES1, TPPP3, SERPINB4, CH25H, IL1A, SLC39A10, FGL2, ECSCR, SVEP1, RGS16, PPP1R2, STRAP, IGFBP2, ADH6, HP, MAPK1, C1QB, CD83, CD93, AIF1, TRMU, CYP4F2, GRP, HOXA9, AKR1B1, IFI30, TIMP1, COL15A1, CLEC4G, BCL2A1, FLNA, FABP7, UBXN2A, TRAF2, S100G, TDO2, SLC40A1, SOAT1, BLK, CTSL, LRRC25, ICAM3, CCL8, LYN, IDH1, CXCR6, ERI1, CSDC2, DLX4, LHFPL2, MT1A, TNC, TNXB, PSMD4, EDN3, P2RY10, SCARA5, TRPV6, CXCL2, AQP5, LY6D, FXYD5, GPR37, ITGB2, SLC25A6, MAB21L1, CD14, GPR171, ZAP70, GIMAP7, SPINT1, IL18BP, TNFAIP6, AKR1C3, ASS1, CD53, CCL19, PRKCQ, CORO1A, CYP4F3, UGT1A1, FLII, PCOLCE, MMP19, CD248, DUSP14, TLR2, SHISA2, SDS, FABP4, CD209, NRG2, TRD, GUCY1A1, IL1B
Column: 13071_2016_1945_MOESM5_ESM.xlsx-SLar-Associated_Gene_Name

Genes (179): CD83, S100A9, ERI1, IGFBP2, CORO1A, FZD10, FXYD5, LYN, IL2RA, CLDN11, FABP7, RFX2, TAP1, AKT1S1, LY6D, STRAP, LHFPL2, PPP1R2, CD3D, TRMU, BACE2, TIMP1, NLRC5, VEGFC, AKR1C3, CD40, FLII, TNFRSF21, LYPLA2, PTX3, LYZ, C1QB, AKR1C1, TLR2, OTUB2, TNXB, P2RY10, MAP3K7CL, IL1B, PILRA, CXCL8, CD53, HNRNPA0, NRG2, LPCAT3, ELF5, GIMAP7, MAPK1, IL18BP, CXCL2, SLAMF1, IFI30, VNN2, SEMA6D, CD14, MS4A7, AIF1, EPHX2, SEZ6, C4BPA, TPPP3, GSDMC, RNASE1, MAB21L1, CCL2, LRRC25, ACKR1, SLC25A6, ITGB2, UBXN2A, EPN1, FABP4, GPR171, VPS26A, GRP, GET3, RBM3, MYH2, PSMD4, CA2, SOAT1, SERPINF1, MARCKSL1, ICAM3, DKK1, SELE, COL15A1, FZD3, HCK, MMP10, ADGRD1, CD248, IDH1, SCG2, SERPINB4, CCR3, GIMAP5, TM4SF1, CLEC4G, RARRES1, FCER1G, HOXA10, SPINT1, FLNA, SLC2A5, BCL2A1, SVEP1, GPR37, UBD, FGL2, CUX1, EDN3, CXCL5, GNMT, CXCR6, UGT1A1, GSR, S100G, SLC39A10, PRKCQ, SDS, IL1A, PDPN, CIDEC, LYVE1, SHISA2, DLX4, ECSCR, CHI3L1, ST6GAL1, CGREF1, TRAF2, STMN2, CH25H, DGAT2, CD244, IL2RG, SELENBP1, CCL19, SOX18, FCGR2B, INSIG1, F13A1, MMP19, SPI1, TNC, CTSL, SCARA5, CSDC2, KCNN2, BLK, OSMR, KRT78, RGS16, SLC40A1, ZAP70, ADAM19, PCOLCE, C6, AKR1C4, TNFAIP6, TDO2, TGM2, PLLP, AQP5, CRABP1, COL4A1, IL6, ASS1, TNFSF13B, CD300LG, GUCY1A1, CCN3, HPR, CCL8, CCL21, CD93, TRPV6, ADH6
Column: 13071_2016_1945_MOESM5_ESM.xlsx-SLar-Human_Ensembl_Gene_ID

Genes (62): MX2, MC4R, CYP4F2, PIK3R1, SRRM2, IFI6, NFAT5, COL1A1, GOLGB1, ACHE, IL3, KLF6, CCN1, MAPK6, CCL2, APOLD1, VCAN, CCN5, TDO2, FOSB, HAL, KERA, SPINK7, MMP23B, NR4A1, JUNB, RPRD1A, OGN, TRD, CFD, FOS, CDH23, CD209, NR4A2, CYP1A1, TNXB, CALR, CD3D, PTPRD, ISG15, ZFP36, EIF2AK2, SGK1, CXCL2, ENPP3, TMEM40, EGR1, KRT78, PTGES, IL6, LTBP4, ATF3, IL1RN, RGS1, ITGBL1, JUN, CD36, FCER1A, EGFR, UGT1A1, ALDH1A1, IFI44
Column: 13071_2016_1945_MOESM5_ESM.xlsx-RLar-Associated_Gene_Name

Genes (76): ZFP36, CCN1, BST2, MX2, EIF2AK2, DUSP1, VCAN, COL1A1, TCIM, SCYL2, JUN, OGN, TDO2, IFI27, PTX3, NR4A1, IDO1, GPR34, PTPRD, JUNB, SGK1, CCL2, CLDN11, CFD, RGS1, APOLD1, NR4A2, KERA, ISG15, SPINK7, LTBP4, LAT, MMP23B, PDK4, ATF3, FOS, FCER1A, ENPP3, KRT78, SRRM2, RPRD1A, ITGBL1, PTGES, TMEM40, UGT1A1, CALR, PIK3R1, KLF6, IL3, NFAT5, CD36, CDH23, EGFR, MC4R, IL6, FOSB, TNXB, MAPK6, CD3D, IFI6, CCN5, ALDH1A1, GOLGB1, CXCL2, EGR1, CYP1A1, CARNS1, RNASE1, ALOX12B, IFI44, HAL, PDGFRL, CXCL3, ACHE, IL1RN, CXCL8
Column: 13071_2016_1945_MOESM5_ESM.xlsx-RLar-Human_Ensembl_Gene_ID

Genes (280): MARCO, ENPP5, CCR5, SMPD3, ECM1, FABP7, DHRS7, TM4SF18, DLX4, IGSF6, TLR2, CFP, IL1B, NCF4, LGMN, DIRAS3, NOS3, RETN, RGS1, PLAUR, PLA2G7, TREM1, LAPTM5, ECRG4, VEGFC, KIAA0408, MAOA, SLC2A3, IL18BP, IRF1, OLR1, C1QC, LTB, CYP39A1, TIMP1, LHFPL2, ELAPOR1, MLKL, FGL2, EDN3, FZD10, NCF2, HAL, CLEC4G, FCER1G, MRPL15, C1QA, DDAH1, AIF1, SELP, SLC7A7, CLIC2, SLC27A6, CXCL2, VCAM1, SAMSN1, LRRC25, TNC, C2, HDC, TMPRSS2, TRPV6, ENPP2, CYP4B1, RNASE6, RNF34, SMPDL3B, BANK1, DNAJC12, CCL19, DTX1, TAP1, CD200, C1QB, NFE2, ARHGAP15, TDO2, RCAN1, CSF1R, PF4, PRKCQ, HLA-DMB, MSN, ARSL, ELF5, MMP9, PLD4, TGM3, SULT1E1, BAMBI, LCAT, SELE, FHOD3, AKR1C3, TGM2, B4GALNT4, PSMB8, P2RY10, TPD52L1, ITGB2, NFAM1, GGACT, IL2RA, EFHD1, TIMD4, GBP5, FES, FCER1A, ASS1, C1QTNF5, HMOX1, CD48, CCL3, LGALS9, PRSS23, ANXA3, IFNAR1, DKK1, CTSK, ATP13A4, DDI2, IRF8, SDS, CD84, COTL1, MEFV, RGS16, TSPO, PAM, PLAC8, CCL1, PTAFR, NR4A2, MSX1, NCF1, SLC39A10, ACTB, TXN, BEX5, KRT19, CD53, MC4R, S100A9, COXFA4L2, IL2RG, TEX12, IL6, IL1RN, NRG2, FCGR3A, IGF2BP3, LYVE1, RARRES1, UBXN2A, CH25H, GLIPR2, ACSL6, FGR, C4BPA, GSTM3, DUSP10, CD68, MMP19, ADGRE3, GBP4, CSN1S1, SEPTIN4, HSD11B1, HSD3B7, ARHGDIB, LYN, FXYD5, VSTM1, HP, BIN2, MYO1F, CD86, FUT1, ETV1, IGFBP4, RGS5, DAPL1, LMO7, CCDC92, CLEC4F, CCL8, AADAT, CYBB, SLA, TSPAN13, CTSL, PIP4K2A, SLC16A1, RAC2, GLDC, SLC16A11, TNFRSF1B, THBS1, MYOC, PSTPIP1, DOK2, CUX2, IFITM2, VAV1, RGS10, ADH6, WWC1, PDE4B, ALDH1A1, PKIG, CSDC2, MS4A7, ACTA1, NPL, COL11A1, CTPS1, GPR65, SLAMF1, IL2RB, APOLD1, GPX3, SCIN, GMFG, LY9, CORO1A, KERA, DEFB4A, PLAU, TYROBP, PTPRC, ODC1, GJB6, IL3, BCL2A1, CPS1, TNFAIP6, GPR171, SIRPA, CSF2RA, MT1A, HCLS1, CCR1, MME, CTSS, NKG7, CUX1, SLAIN1, CFB, MREG, WARS1, IGSF5, SNX10, HPD, CD69, CXCL10, FCN2, IBSP, ACP5, PSMB9, CD209, PRRX2, THRSP, CD14, FNDC1, CASP4, IGFBP3, ADAMDEC1, LEF1, EVI2B, P2RY13, UCP2, GSTA1, CD244, HTR2A, CCL2, CALHM6, GIMAP7, CXCL6, SELENBP1, STC1
Column: 13071_2016_1945_MOESM5_ESM.xlsx-SNym-Associated_Gene_Name

Genes (355): CXCL5, CD74, CD84, CTSK, COL11A1, C2, WARS1, SLAIN1, CXCR2, TLR2, CUX2, SDS, LAPTM5, MME, MYOC, MRPL15, MVP, KIAA0408, TM4SF18, TGM2, LTB, BCL2A1, TNFSF13B, CCL2, CXCR1, PRKCQ, C1QC, CCR1, CYP2B6, CCL1, CD14, COXFA4L2, RETN, EFHD1, HAL, HLA-DMB, RGS1, UBD, UBXN2A, CXCL2, HPR, RAC2, ENPP5, HLA-DMA, ECRG4, ACTA1, OLR1, RNF128, FN1, S100A9, LEF1, ACKR1, DERL3, HCK, GBP5, PTPRC, ELAPOR1, P2RY13, DNAJC12, TNFRSF1B, NKG7, RHPN2, NRG2, LYN, NCF2, CYP4B1, CYP11A1, CTSS, FCER1A, F13A1, ADAM19, THRSP, MEFV, SLC7A7, PIP4K2A, SRGN, HTR2A, HMOX1, IBSP, CSDC2, AADAT, NFAM1, SPI1, PLA2G7, KRT19, ASS1, LCP1, NAPSA, CYBB, DKK1, HDC, MSX1, PTAFR, CTPS1, APOLD1, IL2RB, FCN2, FCGR1A, GPR171, SLC27A6, TGM3, THBS1, SLAMF1, TRPV6, CFB, PSTPIP1, TSPAN13, ELF5, TREM1, TXN, SCIN, TPD52L1, ITGB2, RGS16, BEX5, GNMT, PRRX2, DLX4, LTBP1, NR4A2, DDI2, NID2, GJB6, DDAH1, ANXA3, GBP1, GPR65, IL2RG, MLPH, CALHM6, PKIG, TMPRSS2, TIMP1, PSMB8, PDE4B, SEPTIN4, LY75-CD302, CXCL8, FHOD3, TYROBP, LAT2, AOC1, CYP39A1, SNX10, SLC16A1, EDN3, CDO1, C3, CTSC, DZANK1, RCAN1, IFNAR1, MLKL, NOS3, SMPD3, MAL, AKR1C3, KERA, VNN2, ATP13A4, IGF2BP3, EVI2B, CSN1S1, LMO7, IL18BP, CCL21, MREG, C4BPA, TEX12, GIMAP7, ADH6, PLD4, CD48, BAMBI, UPP1, PF4, ETV1, CTSL, GMFG, GIMAP5, MYO1F, IL3, SELE, CCN3, CD68, AKR1C4, VEGFC, BACE2, RGS10, FCER1G, MMP3, DUSP10, CD86, PNMA2, ACP5, CD69, MSN, PARVG, FUT1, RNF34, CCDC92, SAMSN1, SIRPA, COL6A5, CLEC4G, PAM, SLA, CFI, GLIPR2, CLEC4F, LYVE1, IGSF6, GBP4, PDPN, ARHGAP15, SULT1E1, FGR, RARRES1, VCAM1, ADGRE3, PDGFRA, GLDC, LCAT, LYZ, UCP2, VAV1, CFP, SLC16A11, ARHGDIB, SMPDL3B, LGALS9, ADAMDEC1, BANK1, DTX1, TDO2, DAPL1, TAP1, TCAIM, CUX1, TNC, BIN2, AIF1, SELP, MMP19, PSMB9, LRRC25, TJP2, CLDN11, TNMD, CH25H, HSD3B7, IL2RA, CXCL10, CD40, FZD10, IRF8, MS4A7, STAT1, CORO1A, SELENOM, CD1D, ITGAM, KCNN2, LCP2, RNASE6, FNDC1, P2RY10, HPD, ADGRE5, FERMT3, STC1, CHI3L1, GPX3, PLAU, MMP9, FES, NCKAP1L, OSMR, MARCO, CASP4, CD53, B4GALNT4, CCL8, CROT, IGSF5, HSD11B1, CCR5, C1QA, HLA-DRA, TIMD4, DIRAS3, PLAUR, ALDH1A1, TMEM156, TRPC6, MYH11, ECM1, CD55, CD244, IL1RN, C1QTNF5, CSF2RA, IGFBP3, IGFBP4, SLC39A10, FABP7, TNFAIP6, COTL1, HCLS1, NPL, LY9, DOK2, CD200, CCL19, WWC1, FGL2, ADM, C1QB, NCF4, IL6, CCR3, ARSL, TBXAS1, FXYD5, MAOA, CSF1R, ACSL6, LHFPL2, GGACT, NFE2, SELENBP1, SLC2A3, RGS5, KRT18, RHOQ, SEC16B, PRSS23, CLIC2, MC4R, PILRA, IL1B, ENPP2, PLAC8, DHRS7, CPS1, ACTG2, NAAA, FCGR3B, GSTM3, LGMN, VSTM1, TSPO, TNFRSF12A, NCF1, IRF1
Column: 13071_2016_1945_MOESM5_ESM.xlsx-SNym-Human_Ensembl_Gene_ID

Genes (207): DDIT4L, CALHM6, TNFRSF21, CYP4B1, RAMP3, SPINK7, PDE4B, UBA7, CCND2, TMEM40, MMP9, SLC6A15, CPEB1, CCL19, SLC16A1, CIDEC, PDE6A, LTF, ACP5, BCL2A1, PGLYRP1, GSTA1, ASGR1, MYOC, MSN, HPD, HP, ZDHHC3, ISLR, PKP1, HCLS1, SH3BGR, CAVIN2, CYBA, GPC3, FHOD3, CXCL13, VCAN, BAMBI, TIMP1, SLC2A3, SCARA5, NOS3, GBP4, CCN1, KLK10, ETS1, CXCL10, CXCL6, PTAFR, CD209, ARHGDIA, PGM5, LAMA2, DLX4, CRIM1, HBB, PSMD4, CLDN10, ELOF1, BIN2, AMIGO2, KERA, PLAC8, ABCB1, SCG5, MMP16, SCG2, CCL2, APOLD1, CYP1A1, CD14, MLF1, SERPINA1, VCAM1, EIF4G1, NCF1, CCDC80, MGARP, CSDC2, CD69, TNXB, CAPZB, IFI6, SHISA2, THRSP, LGMN, PDZK1, PGS1, FCN2, IL2RA, TM4SF18, MFAP4, SDS, OLR1, IFI44, AQP5, STC1, TLR5, GGACT, PKP3, CYBB, CDH23, PDIA3, ACTB, ELF5, ALDH1A1, CILP, PARP1, EIF2AK2, AIF1, CP, SERPINE1, SIRPA, CCL8, FAM13A, STRA6, CCL4, COL11A1, ADAMTS1, FCER1G, IBSP, DDB1, CAND2, UBE2S, CTSL, CXCL2, TGM2, CHAC1, DEFB4A, CXCL14, MPPED2, DDAH1, BMP2, MX1, ISG15, MMP19, LYVE1, CLEC4G, VAT1, TEX12, HAL, FABP7, PPP2R2B, CORO1A, CALR, ECRG4, PLK5, CCL20, CYP4A22, RGS16, LTBP4, SLC40A1, SELENBP1, IL3, ADH6, IL6, PF4, COTL1, PTPRD, SERPINH1, GSTM3, PFKP, EPAS1, TNC, ITGBL1, MX2, FNDC1, IGFBP4, HTR2A, TFPI2, STAT3, TNFAIP6, CCL3, DKK3, OGN, EDN3, FIBIN, SHCBP1, IFITM2, C4BPA, CFB, IL18BP, COL17A1, CXCL12, RGS1, RARRES1, PIP4K2A, TYROBP, CH25H, RALY, TXN, CCR1, KIAA0408, CPA4, ECT2L, ZNF331, IFNAR1, SELP, CSN1S1, HNRNPK, SELE, ABHD2, DIRAS3, IL2RB, CFP, BMP4
Column: 13071_2016_1945_MOESM5_ESM.xlsx-RNym-Associated_Gene_Name

Genes (260): IL3, KRTAP3-1, TIMP1, CHAC1, CYP1A1, FHOD3, PIGR, RARRES1, PDGFRL, RAMP3, MAT1A, CYP4B1, SCG2, CDH23, CXCL13, TLR5, SCARA5, CLDN11, C3, PSMD4, VCAN, RTP4, CCN1, AMIGO2, PDPN, GBP1, ARHGDIA, DDB1, CSN1S1, IDO1, BMP4, MMP9, SH3BGR, TCIM, HP, CLDN10, TNFAIP6, DIRAS3, CCL20, TEX12, CCL2, FHL1, IFNAR1, SLC40A1, CCL19, GIMAP5, PILRA, SPINK7, LYVE1, MFAP4, SIRPA, LTF, CD14, PPP2R2B, CXCL2, CRIM1, CAND2, MLF1, PLN, DDIT4L, ADM, CXCL10, CPA5, ISM1, TNXB, PDZK1, COTL1, PDE4B, SCG5, DZANK1, CORO1A, FCER1G, PLK5, RGS16, MPPED2, MMP16, MMP19, FNDC1, CHI3L1, IL18BP, GGACT, ADGRE5, ELF5, STRA6, CXCL5, OLR1, FAM25A, ETS1, TXN, FCN2, CD69, SDF4, UBD, SLC2A3, CCR1, DDAH1, CCDC80, HTR2A, PDE6A, CAPZB, IL6, CFP, THRSP, CYP4A11, VAT1, PTPRD, CYBB, MYH11, UBE2S, CARNS1, SLPI, FBLN1, TM4SF18, CALU, TGM2, PKP3, IL2RA, FIBIN, PDIA3, BEND5, HPD, EIF4G1, FABP7, COL11A1, FAM13A, ABHD2, KIAA0408, ACTG2, CCND2, ABCB1, IBSP, RALY, CYBA, DLX4, CD40, ADAM19, ALDH1A1, SLC2A5, GANAB, EDN3, RGS1, AIF1, PTAFR, APOLD1, AKR1C1, KLK10, CALR, CFB, ARG2, PGLYRP1, ALG13, BCL2A1, PFKP, TNFRSF21, ECT2L, SHCBP1, MYOC, EPAS1, GFRA2, LCP1, VCAM1, TMEM40, CLEC4G, HCLS1, ADAMTS1, ZDHHC3, RASD1, PGM5, TFPI2, MAL, NID2, IFI27, CCL8, CH25H, IGFBP4, OGN, IFI44, BMP2, BIN2, C4BPA, ACP5, ELOF1, SERPINE1, MGARP, EIF2AK2, C1QTNF7, IFI6, SDS, PGS1, KERA, BAMBI, SERPINA1, SELP, OSMR, STC1, SELENBP1, SHISA2, MX1, RHPN2, HBB, ECRG4, HNRNPK, LGMN, CTSD, UBA7, PF4, ZNF331, CSDC2, CPA4, CXCL14, ASGR1, ADH6, LTBP4, ITGBL1, GPC3, SERPINH1, AQP5, ISLR, SELENOM, STAT3, PIP4K2A, NCF1, BST2, TNMD, ABCB4, ISG15, GBP4, CXCL12, NOS3, CP, SELE, CIDEC, PARP1, MSN, COL17A1, ACKR4, NCKAP1L, OAS1, IL2RB, TYROBP, HAL, UPP1, TBXAS1, GSTM3, CCL21, CILP, PTX3, DKK3, LAMA2, CAVIN2, CALHM6, TNC, CTSL, SLC6A15, MX2, PLAC8, CXCL8, PKP1, MTMR11, SLC16A1
Column: 13071_2016_1945_MOESM5_ESM.xlsx-RNym-Human_Ensembl_Gene_ID

Genes (159): HP, IBSP, ENPP3, CXCL10, HSD11B1, ZYX, BANK1, RAB15, ADAMDEC1, GPC3, SLC38A2, SCIN, THNSL2, CYBB, PRELP, CXCL12, ENPEP, DDIT4L, SLC2A3, CD68, CCL3, ITGBL1, COL15A1, DECR2, SULT1E1, ECRG4, IGFBP2, CYP4F3, CCL2, DIRAS3, SORL1, COL11A1, IFI44, CXCR6, NR4A2, CCL19, PI16, DEFB4A, SEMA6D, TM4SF1, CHST1, HOXA9, CFP, FLOT2, SLC25A6, SCARA5, GPX3, AADAT, CCND2, TNRC18, PCBP4, MARCO, ITGAV, GSTA1, GPR37, ACTB, KRT19, VWF, VARS1, PTBP1, COXFA4L2, LIN7C, TIMD4, RNASE1, BLK, MAPK1, GABARAPL1, PTGDS, AP3S2, FLNA, NCF4, DNAJC12, TDO2, MEIS1, PSMD4, IFI6, SERPINB4, GSDMC, BPIFC, TREM1, KERA, GRP, MAB21L1, ARL4C, SLC25A19, RBM3, JUN, KLF6, ARHGAP1, GET3, UGT1A1, SPP1, LTBP4, TRABD, ARHGDIA, TPPP3, ATP13A5, GBP4, DGAT2, PCOLCE, FABP4, GDI1, SLC6A1, CCDC80, TNXB, COL1A1, CD300LG, HTR2A, SPP2, CSN3, OLR1, TRAF2, WWC1, DPT, ZC3H12A, HDAC10, CRABP1, MMP9, MYO1C, S100A9, DCLK1, SFRP2, AIF1, SDS, VAT1, TAF6, ASS1, SCG2, HAL, PDIA3, PGLYRP1, CUX1, CTSL, SREBF1, LAMA2, MX2, FLII, RFX2, HDLBP, PLAC8, PHLDA2, TPM3, IL6, CFB, CPS1, TM4SF18, CYP4F2, TIMP1, PKP3, S100G, SEPTIN4, HOXA5, SELP, CAVIN2, ATP6V0D2, SPINT1, TAGLN2, SNX10, VCAM1
Column: 13071_2016_1945_MOESM5_ESM.xlsx-SLarNym-Associated_Gene_Name

Genes (198): PDIA3, MAPK1, SNX10, SORL1, WWC1, ATP13A5, C1QTNF7, AKT1S1, SLC2A5, OLR1, ARHGDIA, PLLP, SERPINB4, VARS1, TNFRSF12A, PSAP, VCAM1, JUN, FABP4, SLC38A2, MX2, TBXAS1, CTSL, UGT1A1, SDS, PCBP4, IL6, GET3, BPIFC, TCEA3, KRT19, PGLYRP1, SELP, SREBF1, PTX3, FCGR2B, GPX3, VAT1, ACKR4, CHI3L1, TIMP1, ZC3H12A, DCLK1, COL15A1, CHST1, S100A9, IBSP, RBM3, PTBP1, CPS1, CCL19, MAB21L1, ENPP3, COXFA4L2, MYO1C, S100G, FLII, RNASE1, DIRAS3, COL6A1, AIF1, COL11A1, CAVIN2, LYZ, NCF4, TREM1, IFI44, BLK, EPHX2, GPNMB, LYPLA2, SCG2, KLF6, DNAJC12, PCOLCE, DDIT4L, ENPEP, TM4SF18, ALG13, IFI27, TIMD4, SFRP2, PLAC8, HPR, ATP6V0D2, TRAF2, CCND2, CFB, ZYX, SLC25A19, GFRA2, HAL, AP1B1, CD68, HDAC10, COL6A5, EPN1, CUX1, HOXA5, VWF, LTBP4, THNSL2, FLNA, HDLBP, ACTG2, SPINT1, DGAT2, ASS1, GBP4, SPP1, GDI1, TNXB, HMMR, ADGRD1, FLOT2, SLC6A1, HNRNPA0, LAMA2, SLC25A6, TPPP3, IFI6, ST6GAL1, ADGRE5, MYH2, HTR2A, TAGLN2, CRABP1, TNRC18, AOC1, SLC2A3, ADM, ARHGAP1, TAF6, ITGAV, DECR2, GPC3, TPM3, MMP9, SEMA6D, IGFBP2, PTGDS, ITGBL1, LAMB2, PKP3, FBLN1, TBC1D17, CFP, KRT6A, ISM1, LIN7C, TDO2, SCIN, GSDMC, SCARA5, GBP1, DPT, CYBB, GPR37, PHLDA2, TRABD, PDGFRL, RFX2, SPP2, IPMK, MEIS1, PRELP, TM4SF1, KERA, ECRG4, GRP, GABARAPL1, CXCR6, HOXA10, POSTN, ADAMDEC1, AP3S2, ASPSCR1, SULT1E1, AP2A1, HOXA9, CXCL10, MARCO, CCDC80, CCL2, NR4A2, CXCL12, CTSD, HSD11B1, AADAT, SEPTIN4, CYP2B6, BANK1, ARL4C, PSMD4, CSN3, COL1A1, CD300LG, PI16
Column: 13071_2016_1945_MOESM5_ESM.xlsx-SLarNym-Human_Ensembl_Gene_ID

Genes (38): SCG2, EPAS1, TGM2, FCER1A, SDS, DEFB4A, PTAFR, MMP9, CD209, HDC, STAB1, P2RY13, MAPK6, TNC, CTSL, CCL19, DIRAS3, RAMP3, NR4A2, HP, FOSB, ATF3, CXCL6, TIMP1, CCR1, CCL3, RGS1, IL2RB, IL2RA, JUN, COL17A1, SELP, LYVE1, CXCL2, MMP19, RARRES1, CLEC4G, CD14
Column: 13071_2016_1945_MOESM5_ESM.xlsx-RLarNym-Associated_Gene_Name

Genes (44): RGS1, MMP19, TNC, CXCL2, CXCL5, LYVE1, UPP1, P2RY13, RAMP3, CD14, HDC, TIMP1, JUN, DIRAS3, COL17A1, IL2RA, ADAM19, FOSB, CCR1, PDK4, ATF3, SDS, PTAFR, NR4A2, SELP, TBXAS1, GANAB, FCER1A, HPR, CHI3L1, MAPK6, MMP9, IL2RB, CTSL, OSMR, CCL19, STAB1, LCP1, ADM, SCG2, EPAS1, RARRES1, CLEC4G, TGM2
Column: 13071_2016_1945_MOESM5_ESM.xlsx-RLarNym-Human_Ensembl_Gene_ID

Paper: PMC5282843
